Source: Rummagene, which extracts columns of genes from supplementary tables. Genes are given as human symbols even where the study used another organism, and not in the table's order.

Genes (5): LMNA, BLM, ATM, ERCC4, WRN
Column: fcell-10-943519.nxml--Genes_mutated
Caption: premature aging with symptoms such as osteoporosis and cachexia (de Boer et al., 2002). **Table 2**  Age-associated disorders which directly affect DNA repair and genome maintenanceWRNBLMERCC4TTDA, TTDN1, XPB, XPD, XPGATMLMNACSA, CSB, XPB, XPD, XPGFANCA-FANCW

Paper: PMC9366916
